Paper: PMC12703123
Source: Rummagene, which extracts columns of genes from supplementary tables. Genes are given as human symbols even where the study used another organism, and not in the table's order.

Column: HSR2-8-e71611.nxml--Level
Genes (7): C2, C3, C4A, C5, C6, C7, C9
